Gene lists read by software from the paper's tables and supplementary files (Rummagene). Names were converted to human gene symbols, whatever the organism studied; row order is not kept.

Genes (1124): GRB10, THOC6, TACC3, SNX6, NOP58, THAP4, RBM38, SHOX2, GSK3A, MRPL15, TMEM175, TBC1D5, PPP6R3, WDR19, DLG4, FOXRED2, SYNCRIP, RAD51, AEN, PCDHGB3, TFIP11, MDH1, KLF11, MANBA, DCAF15, FBXW2, ALDH6A1, ERO1B, SELENOH, NOP2, TOMM40L, RHOBTB1, SH3PXD2A, ZNF639, AGBL5, PCDHGB4, ELMOD3, PRDX5, NASP, NETO2, SMC3, LRRC27, DENND5A, SLC30A4, PTS, HMGB1, TIPIN, CYC1, SFSWAP, SPATA20, IMP4, OTUD6B, DAG1, ANKRD28, SAV1, DDX19A, APOO, RMP64, TAF6L, PCDHGA1, SERPINE2, MAP3K3, QDPR, RACGAP1, AMBRA1, NFKBIZ, RFX2, CD83, MATR3, SMG1, KIF20B, PKIG, RASA3, TONSL, SS18L2, CYRIB, MYG1, C1orf53, TEP1, CCDC142, AGPAT1, ZCWPW1, PACRGL, HOMER3, FNBP1L, EDEM2, RPL38, AGO2, CSNK1D, KDM3A, PSME1, GPR137, ERI3, SRBD1, MCOLN1, EIF4A1, PLS1, STX2, UBE2E2, OAZ1, SZT2, POSTN, NPC1, MAST2, BCAS4, CHMP7, DMXL2, HSP90AA1, CMTM7, CSNK1G2, B9D1, ENSA, RIGI, RABGEF1, TMEM63B, SH3KBP1, UROS, CENPF, TOP3A, NID1, ATG4B, SLC48A1, STK26, UBP1, DCAF4, CDCA8, MSRA, RBM17, RPS4Y1, PUM2, DRG1, PCDHGB5, TTC19, CCNC, ST3GAL3, PELO, GSPT1, REV1, NIPA1, SAMM50, PLEKHG4, TM2D3, CMIP, DSN1, GORASP2, ATP5MF, KDM6B, ATG101, LHFPL6, RAB8B, CRAT, SEC24D, TBC1D7, DDX39A, TSC22D2, LTBP4, ANKRD11, SLC41A3, ERF, RABGGTA, DAZAP1, PRMT1, PAICS, AKAP11, PCDHGB2, TMEM164, NRG1, PHF1, MRTO4, FBL, TEX10, USP33, SFI1, SPATA7, TMX3, CCT4, EXOC6B, KAT8, ADGRL2, TMEM107, PET100, RADX, NUDC, TMEM209, KLHL24, SMAP1, PIGT, CSRP2, RBM24, ENO2, DCAF11, NEURL4, ACACA, PNKP, HSD17B10, FOXJ3, ATP9B, PRR7, DARS1, PMS1, ENTPD4, OPA1, ATP5MC2, MRPL58, FBXO4, SENP6, HEXB, ZNHIT3, TRMT61A, HLA-A, PTK7, DCTN4, KATNIP, MTCH1, GRAMD2B, UBR2, IL1R1, HARS1, TMEM263, REXO1, RBFOX2, NDUFS3, PAM, RABEPK, SUN1, FAM111A, SLC35A3, STARD13, EPB41L5, PSMB1, RFX3, NOTCH2, DNTTIP1, SHC1, PTDSS1, MTREX, CSNK1E, YIF1B, ZDHHC5, TMEM54, DGAT1, DHX36, CS, YIF1A, NFATC4, NADK, CMPK1, KIAA0753, UHRF2, USP42, RRM1, NSMF, HLTF, TAB2, KPNA6, KIFAP3, LPXN, UBE2D2, GPX8, POLE, SORD, FAM168B, THOP1, MROH1, LAT, SETD5, SNPH, TPM3, CAPN5, PCCB, TRAPPC3, UBL5, SCAP, PCGF1, CAPRIN1, ORC4, MED8, MYDGF, BOD1L1, IARS1, APEX1, PER2, SELENON, HNRNPD, METAP2, CWF19L2, DNAJC13, PRIM2, NSUN2, XPO1, HSPBP1, LAMTOR1, TUT1, GOLM1, ETHE1, HDAC7, HPF1, PHF23, MTA1, ARHGAP11B, MED13L, VPS13B, PGAP2, TBCE, PUS1, CCDC22, THBS2, SEC16A, LTBR, TUBB, CLCN4, CHAMP1, CNOT3, TM9SF1, ARIH1, FAM120B, ARNT, TLK1, LIG1, ATR, NCAPH, ZDHHC9, ASB13, AMPD2, ANKS3, ADAT2, INO80, NKIRAS1, P3H4, BRIX1, SUB1, ASCC2, NQO1, USP3, ZNF333, PRDM5, SAP130, RIN1, TBL2, NUCKS1, FERRY3, SEC62, ACSL1, LRPPRC, RCAN1, TRRAP, JMJD8, GDAP2, DALRD3, RPL28, PPARG, NCKAP1, STX6, WDR59, ERBB2, ITM2B, CORO1A, SMU1, SPATS2, PFKFB4, ZNF212, CWC22, DVL2, ARL3, ODF2, COG5, MOV10, AARSD1, GOLGA1, ARHGAP19, EPS8, MGME1, POFUT1, RNF130, YKT6, RIOK2, ITPR1, ARHGEF1, PHF6, DDB2, SEC61A2, RBM7, MRPL21, SP3, PARP4, PTCD3, AAK1, SLC25A1, EML2, SLC30A5, PEX3, PPIG, PCNP, DTNA, ARID1A, TAF10, GUK1, TNPO1, PCDHGA9, PDIA6, RNF31, SFXN5, PHF12, HEXA, FLOT1, UNG, TMEM222, COQ8A, FGFR1, CPSF3, MTFMT, MCRS1, FANCD2, RPS5, OSBPL6, KANSL3, FKBP5, SLC25A19, CEP350, PCM1, MON2, NET1, HIPK2, ARHGAP22, PSMB8, MANEAL, CDC73, EXOSC5, POMGNT1, GLCE, IFT74, FBXO38, CMTR1, HNRNPF, ATOSA, GTSE1, LARP1, NEK6, CDK13, CNOT8, TAF5, SGO2, SCMH1, ZDHHC14, BIN1, ETV5, NSD2, DNAJB5, G3BP2, GPATCH2L, FBXO3, HSPA9, PRPF38A, LTV1, AMD1, XBP1, DCAF12, PCDHGA11, BRSK1, ERGIC3, ZMYND8, KAT5, PRPS1, SART1, RGS3, PACSIN2, ACSF2, RNF123, USP54, SLC3A2, ENTPD7, ERI2, GNAS, SHMT1, EDA2R, SLF2, PIGN, JAM3, CD44, TSPAN5, NAP1L1, RPUSD4, PCSK9, USP34, SMG7, SP100, WDR6, EFCAB11, EDEM1, CHAF1A, EFHC1, APEX2, EIF5B, SMNDC1, UBXN8, CENPU, WIPI1, RBM18, CHD2, EIF4EBP3, ATRN, PCNX1, GRPEL1, SH3RF1, ARL6IP6, CNOT10, KIF11, AKAP13, MCTP1, SPAG5, EPB41, ADGRL4, SPP1, DCTN6, TFG, NDUFAF6, EIF5A, PELI1, DXO, RIC8A, PHF8, DDX21, WRN, NCLN, XAF1, CNIH3, WDR7, GSTZ1, U2AF1, ARIH2, PAN3, HPS3, CCDC57, ARFIP1, SHPRH, PABPC1L, PPP2R3C, PHF2, AHCY, ACTR6, TPCN1, MACIR, NFXL1, WASF3, DCAF13, MSN, COL7A1, BAP1, BLOC1S2, RB1, UBE2O, PARN, SYNRG, SPPL3, NACA, ERCC1, ZFYVE19, ADAMTS6, GNE, CLN3, DAP, CTNS, RPS12, GTF3C1, ZMYM3, METTL26, ZDHHC3, ACO2, RELA, TNPO2, DDX6, KLHL8, SCAF8, PLD2, PCYOX1L, MED25, NUP62, ABCF3, P3H1, ADAR, FAM107B, CLASP2, FPGS, TCF25, ATG10, MAP2K3, NCBP2, RPS18, PRMT3, CASP4, ATP5PO, CEP43, KPNA1, KNL1, SMC2, GLRB, SASH1, XRCC6, USP1, INPP4A, KIF2C, PLPP5, POLA1, SMIM29, RPL31, CUTA, KIDINS220, CHST10, BRCA1, RIOX2, RTN1, GINM1, ARPIN-AP3S2, RAD21, POLR3A, IFT122, PLAA, ZFYVE27, BCKDHA, RAB31, NRF1, SYMPK, IL4R, PAK4, TAF1A, MCFD2, ORC3, MTMR3, SDF2, HNRNPAB, NUP54, PIP4P1, SHOC2, MGST1, SRI, PSMA1, APBB3, PAIP2, RPS14, ARPC1A, ARMCX5-GPRASP2, ABCC1, TAF1D, ARHGEF10L, GOLGA2, HMGN1, BDP1, ZNF286A, PODXL2, PREB, CCDC12, DNAL4, ELOVL2, BSCL2, TRIM3, STRIP2, ARMC6, GLB1, ALG13, CCDC28A, CEP295, MYNN, CERS5, EIF4A2, RGL2, NISCH, CEP41, CD47, NDUFV1, BEX3, VPS8, ZNF10, SRSF6, PLPP2, PRKACA, GABARAP, BACC1, ZNF644, URI1, DYRK1A, ATP11B, PARVA, CEP70, LARS1, MRPS27, NAE1, STAT2, HMOX2, HNRNPUL2, AFF4, CDK17, RPL11, CDKN3, KAT2A, LAMTOR3, NIPBL, SEC22C, RABL6, ACOX1, AKR1A1, SH3GL1, SNX14, UBE2B, HSPH1, USO1, KAT6A, PBK, RPS9, PYCR1, RPL10, NELFCD, MED24, CSK, SPPL2B, POLG, WDR5, APBB2, SNUPN, CCNT1, NINJ1, PQBP1, UBE2D3, ASAP3, GLYR1, HSP90AB1, MRPS5, ZNF76, ZNF236, MED23, KIF18B, ORAI2, PMPCB, PPT1, BCOR, POLR3H, KCNJ8, EYA3, PSMD12, EIF2AK2, PIR, CREBRF, NDUFA9, CDIPT, NHP2, ORC5, EPB41L2, COG7, GMPPB, HERC1, ABI3BP, TTF2, NUP93, SCAF1, ACVR1, SNX3, ZZZ3, MTFR1L, CLK1, PRCP, RNF167, RREB1, GRINA, EPRS1, NR3C1, STX4, PSMB3, FCGRT, UCHL5, ARNT2, KIFC3, ALG8, SNX8, ELAPOR1, HDHD2, PARP14, AGTRAP, CCDC24, NAV2, ASPH, NSDHL, TXNRD1, TMEM248, ITGB3, SLC43A3, ARHGAP5, SUGP2, GTF2H4, HCFC1R1, ORMDL1, ST3GAL4, PCIF1, FUCA1, MBOAT2, PNPLA3, KCNAB2, TUBG1, PAK1, RPL35A, PITPNA, TEX30, ANKRD44, EPHB2, COX6B1, TBCD, MECOM, SMARCAL1, EIF4A3, CCDC134, RCC2, UBTF, CDK2AP1, BBOF1, SF3B4, SLC25A39, ALDOA, NAAA, ZNF277, GLT8D2, GHITM, RRAGC, SLC26A6, CPSF1, PARP12, ZMIZ2, SLBP, CCHCR1, TNFRSF1B, CDCA7L, GAA, MACROH2A1, PSMB2, NUP98, TTLL4, HAUS8, FUBP1, TPP1, AMPH, TRIM22, IDS, MAN1B1, ATG14, GOLGB1, NUCB2, SEC11C, DLGAP5, ADARB1, ZMIZ1, APBB1, CDK7, CARD8, MRPL55, ZDHHC16, USB1, PI4K2A, CARNMT1, NIPA2, ZNF638, RAPGEF1, PEDS1, VILL, PCDHGA7, TUBGCP3, FOXM1, SYNJ2BP-COX16, EWSR1, CLMN, KIF24, NCOA2, PITPNM1, TBC1D14, UPP1, VPS13C, DHX30, STING1, BTBD7, TIAL1, PPP1CC, CLPTM1, TAOK3, MXD1, PARP10, DMXL1, CETN2, USP48, EMD, SMIM7, WASF2, GZF1, PPP3CB, RHBDF1, TIMM44, INTS8, LYPD6B, INHBA, DIAPH2, ERCC3, PARL, PPP2R5C, WSB2, MOB4, KXD1, SRSF11, UBE2C, URM1, NAA15, PTGR2, PLPBP, SYNE2, UMPS, YTHDF2, BRPF3, XAB2, GMEB1, SCP2, CGREF1, PFKM, GRK2, NFKB1, CEP112, BRD4, GPS2, TAF2, MYPN, VDR, MICU2, LY6E, FUT8, USP15, TDP2, PCDHGA6, NNT, KCNG1, TXNL1, TM9SF2, SLC20A2, DBI, USP47, SDR39U1, HNRNPUL1, ETFA, PSMG1, SELENOW, PARP1, NSMAF, NCSTN, ECT2, LHPP, PCDHGA5, PCDHGA8, CEP164, ANKRD17, RNPS1, MCCC2, KIF3B, FRA10AC1, HLA-E, RHBDD3, CDCA2, PPIL2, RAB4A, TIPARP, LRRC40, PHB1, CAMTA1, FAM193B, TPRKB, PCID2, UTY, CD99L2, PPP4C, BAX, PRPF18, ZFP64, MTRR, SLC43A1, TMEM161A, RCOR3, ABL2, CYFIP1, SLC25A16, APP, PJA2, OCRL, VMP1, GOLT1B, TFDP1, CUL2, PDRG1, ATRX, COQ6, SLC39A8, MECR, TBX15, RNPEP, SLC39A14, MGAT5B, FGFR2, PDIA3, COPS7B, ANTKMT, RPL23, RPL3, ZMAT5, ABCC9, SLC7A5, EDRF1, MAP4K5, TARBP1, ATP6V0A1, DHODH, RELN, CIZ1, NDEL1, KYAT1, GBGT1, EIF3L, PARP2, FAM229B, TXNDC5, NR1D2, RPL34, MGAT1, ETV1, LEPR, RMDN3, SLC11A2, TYRO3, PGGHG, MAGED1, GNA11, CC2D2A, PRKACB, ECSIT, KIF18A, PRELID3B, ZNF512, HDAC5, PHYH, FMNL3, HAT1, THADA, TRPM7, RAPGEF3, ATXN3, ANKRD12, NGDN, NFATC1, NEDD4L, MAPK12, UBE2D1, ERCC2, QRFPR, RPL14, COG1, HACL2, TNFRSF25, LRPAP1, MTMR1, MFSD12, GPRASP2, CCM2, GPATCH2, ACADVL, CLPB, FNTA, PCDHGB1, SH2D5, PLPPR2, PWP2, GTF2IRD1, TUB, GLRX2, VEGFA, CLOCK, ZWILCH, TRO, FRYL, NOSIP, ZEB1, ITFG2, ARHGEF19, SETD9, RIF1, PI4K2B, ANKHD1-EIF4EBP3, DEPDC5, EMC9, ALG9, UBXN11, ECHDC1, DNAJC17, UBR5, E2F1, ZFAND3, ABCF2, H2AZ2, SLC39A1, BCR, COX4I1, ANKS6, SLC19A1, CDC20, KEAP1, TIAM1, SPART, CDK20, EFHD2, U2AF2, PEPD, LRBA, CCNK, TJAP1, BIRC5, STEAP3, ZC3H18, WDR62, ATP1A1, ARHGAP29, RPS3, TMEM135, EIF3I, CPD, TOM1, SCAF4
Column: supp_gks1472_nar-02877-x-2012-File009.xlsx-SuppTable_txt-geneName
Caption: Supplementary Data

Paper: PMC3597667
